Gene lists read by software from the paper's tables and supplementary files (Rummagene). Names were converted to human gene symbols, whatever the organism studied; row order is not kept.

Genes (30): ENO3, ATP1A3, ACTN3, MLF2, RAP1GDS1, AQP4, MAP4K4, SOWAHD, TNNC2, PGAM2, ADH6, CALB1, DNAH3, MYH1, RCBTB2, ALDOB, ARFIP1, NQO1, PGK1, MYLK2, OSGEPL1, CDK12, CPQ, PDLIM7, FBP1, MYH4, ANKRD6, ENO2, TRMT61A, DDN
Column: ijmsv21p2040.nxml-Table_1-desminopathy_vs_control

Genes (29): MYO3B, CPQ, SOWAHD, FBP1, AASS, CALB1, RAP1GDS1, SLC5A2, ALDH8A1, ALDOB, MAP4K4, ZNF568, FAM91A1, ATP1A3, ADH6, FMO1, TTN, DUSP26, IDI2, ORC1, NHERF1, COL4A1, FNDC3A, COL1A1, COL4A2, SDHC, FBN1, GSTT1, OSGEPL1
Column: ijmsv21p2040.nxml-Table_1-Unnamed_5

Genes (30): MARCHF7, DUSP26, PGK2, CHORDC1, MAGED1, GSTT1, UBE2G1, DNAJB6, SSBP2, MLF1, DDN, RTL8B, TRMT61A, ACTN3, PGK1, TNNC2, ENO2, GPI, MLF2, TMA7, SNRNP35, AQP4, CYFIP1, DDIT4L, NECAB3, MTPN, PGAM2, PPP1R3C, DOCK4, ZNF568
Column: ijmsv21p2040.nxml-Table_1-Unnamed_9

Genes (19): CD34, ITGB1, CAT, LGALS3, ALDOA, PDGFRB, CD44, PGAM2, ENO3, ANXA1, TAGLN, ANXA2, ACTB, GAPDH, ALDOC, CDC42, LDHA, ENO2, COL1A1
Column: ijmsv21p2040.nxml-Table_2-Gene_name

Genes (113): DHODH, ENO3, TIMM17B, ALDOA, MCU, GSTT1, TMA7, TRIM7, COX17, MTPN, PUDP, HDAC11, MARCHF7, GAPDH, COQ10A, CTSG, CD14, PKM, DDN, DDIT4L, USP2, MYL11, NDUFS7, MAGED1, DUSP26, CLTCL1, TTN, PPP6C, TSTD1, OXCT1, ZNF568, DNAAF10, LDHA, BTBD1, MLF2, C4orf54, PGAM2, NEDD8, SYNC, AQP4, APCS, ASB16, MRPL24, DNAJB6, NAA20, SMDT1, SNRNP35, TGM3, IDI2, LRRC14B, PREP, VKORC1L1, NUDT16L1, NNMT, NDUFA11, PGK2, NDUFB10, KDM1A, MLF1, RAPSN, LRRC32, CHORDC1, PPP1R3C, GSTK1, TPI1, NAPRT, FBXO32, TPPP, TNNC2, ENO2, RMND5A, SNRPE, PARK7, UBE2G1, TUBGCP2, SRA1, PGK1, ALDOC, AK1, ACTN3, NECAB3, DOCK4, TNNT3, DYNLT1, AP2S1, HSPBP1, MYO3B, CMBL, RTL8B, CYFIP1, FHL1, CSNK1A1, TNNI2, POLDIP2, MYL1, ABHD14B, HAX1, AAMDC, FNDC3A, ATOX1, PPP1R2, ASB2, SMTNL1, CDKN1B, DES, ASB10, COX7A2, DPM1, GPI, SSBP2, TRMT61A, MICU1, FTL
Column: ijmsv21p2040s2.xlsx-Supplementary_Table_4-Unnamed_1

Genes (436): RRAD, HPRT1, AMDHD2, MRC2, TXN, AKR1E2, HLA-DRB1, CD81, DES, AHNAK, AKR1C3, CMA1, MSN, HSD17B4, CARNS1, RPS27A, SMDT1, MICU1, SPZ1, GSTK1, ASB16, MLF1, VPS51, SET, EPB41L3, AP2S1, MRPL17, SEPTIN10, DYNLT1, NONO, SPPL2A, MEF2C, NES, CD34, PSMB5, SAP18, H2AC14, ATP1B3, LGALS3, AASS, C3, ADGRE5, MRPS9, SH3GL1, ANKRD23, CORO1B, WDR82, ACTR2, ALDH8A1, VTN, ATP5MC1, GK3, COX7A2L, RAB8B, CSNK1A1, S100A13, MFGE8, AKR1C2, AKT2, ESYT2, SNRNP35, PPP1R3C, EWSR1, CTSG, ERGIC3, TRIM63, TBC1D8B, PFKL, CD9, ANXA2, CPQ, RAB39A, YWHAZ, LYPLAL1, RPS9, RAP2B, CAPN2, TUBB6, PFN2, DNAJB2, CDC42, PGK1, TMLHE, AQP4, GPC1, APCS, AP1S2, TRMT61A, NPC2, AASDHPPT, ANXA1, EHD2, CRIP1, CCDC40, DDN, DAB2, ACTB, GMPPB, PLIN5, PSMB4, PDLIM7, LRRC14B, DBN1, GSTT2B, GSN, RAP1GDS1, SEMA3C, CORO1C, SRM, MRPS30, USP2, DCTN3, FCGRT, MYH4, AGPS, IQGAP1, S100A16, ENO2, EEF1E1, TMSB4X, NARS2, CHMP2A, TSPAN7, H3-3A, ATP6V1C1, RASIP1, ASB10, IFFO1, ART3, COX7A2, CYB5R3, HSPB8, LIMA1, NMNAT2, TMEM14C, ATP6V1F, PON1, CLIC1, SCP2, SEPTIN9, MRPL24, SRSF5, NQO1, HAX1, GBE1, MAGED2, STRN, TMCC3, ITGB1, MYADM, UCHL1, TRAPPC4, NAA20, SSBP2, SLC25A5, UROD, DNAH3, PROCR, MAP4K4, TRIM7, MAP1A, PPL, SERPIND1, MCU, COG8, FBXW5, CLTC, RELA, CD63, RBP4, ORC1, FUBP1, H2AZ2, SEPTIN7, DPM1, EHD3, PYGL, APOH, ADPRH, FBP1, PGAM2, U2AF1L4, TUBGCP2, ANKRD6, HLA-DRA, GNG2, GALNT2, HGS, PI4K2A, CAVIN3, MLF2, RPS4Y1, ATP1B4, GNAI2, ASB2, OBSL1, GSR, OSGEPL1, EPHX1, MCEE, TRAPPC5, GFUS, DMPK, MAGED1, SORBS1, SAA4, GLIPR2, PARVA, SUMO3, MYO1C, ALAS1, NSDHL, NUP107, CDK12, ICMT, HNRNPH2, EXOC5, RAB11A, HMGB2, GPNMB, LMNA, GNAQ, ME3, ECHDC1, TTC38, MYH1, CRYAB, POLDIP2, PHOSPHO1, PGM2, VSIR, SHISA4, PGK2, MVP, GPX3, NUDT19, SYNE1, CSTB, APOB, AP3M2, PDS5B, PITPNB, MAP3K7CL, ABCA8, VAT1, HNRNPF, TRPT1, USF1, SH3BGRL3, YBX1, COPB2, HPX, PRKAA1, ITPA, ABRACL, LMOD1, HOMER3, KANK3, WDR18, UACA, LMO7, NUDT16L1, TSKS, PALMD, NECAB3, CAVIN4, TAGLN2, MLST8, S100A10, RBM17, CKB, SYNC, CYBA, MARCHF7, APOC1, PPBP, CRIP2, ABLIM3, THNSL2, TM9SF3, TPSAB1, ADK, CAVIN1, H4C1, H3-7, ADH6, MYL6, QTRT1, ACTN3, C8orf82, ARPC4, ESYT1, EML2, SOWAHD, TP53I3, UGDH, MYDGF, AKR1B10, LTF, CD44, FTL, NAP1L1, BTBD1, NIPSNAP3A, DNAJB4, DHPS, NOC4L, CPA3, DDAH2, CALB1, CREB1, DDIT4L, COTL1, CFD, TRMT112, RAB35, USP5, DPYSL3, TKT, SLC25A10, CD14, CAT, CD47, TALDO1, PYGM, NIT1, SFPQ, UBA2, DUSP26, CLTB, ALDH3A2, MYL6B, TPPP3, RAPSN, KLHL40, NHERF2, RTL8B, FBXO32, SULT1A1, RRAS, MSS51, SORBS3, DPH1, ARFIP1, MFAP4, CAV3, CSPG4, SPTAN1, DPP4, DNAAF10, DHTKD1, ABLIM1, FMO1, TUBA1C, ATP6V0D1, STK38L, C4orf54, PDK4, ZFP3, APOE, RCBTB2, LCP1, ADI1, PMF1, EHD1, ATP1A3, SPTBN1, ENO3, APOA1, QKI, CD151, CAPG, FMO4, AFM, EPB41L2, HNRNPAB, SLC44A2, NT5C2, TNNC2, FHL3, S100A4, ARF5, HNRNPH1, KIAA1217, PPP1CB, ARL1, PLIN3, DNAJB6, UBXN6, SCARB2, BACC1, CBR1, SRGAP3, ARPC2, AAAS, TKFC, NNMT, MYLK2, SEPTIN2, MAPRE3, RPUSD4, MGLL, LAMTOR3, F2, NCAM1, FAM91A1, DCLK1, HSPB2, CNRIP1, DERA, ACLY, SLC5A2, ORC4, ILF2, G6PD, DPYSL2, S100A6, TM9SF2, EIF4A1, PPP6C, CBR3, CASQ2, TLN1, ALDOB, ABCB6, ITIH2, BPHL, TIMM17B, RMND5A, MICU2, AKR1D1, F13A1, RAP1B, NHERF1, SQSTM1, HDAC11
Column: ijmsv21p2040s2.xlsx-Supplementary_Table_5-Unnamed_1

Genes (269): TSPAN7, AKR1E2, KANK2, KBTBD12, PDPR, NHERF2, MCM8, ADIPOQ, DBN1, SLC5A2, COL4A2, HDGFL3, FILIP1, EHD3, TNNT2, ABLIM1, PPL, HGS, ADIRF, SDHC, CTPS2, DAB2, GFUS, TMSB10, S100A4, GK3, TSKS, NHERF1, TBC1D8B, AHSA1, LAMP2, DHTKD1, MRPL3, ABRAXAS2, PNP, CYB5A, GCLC, CPA3, AKT2, ADH1C, S100A6, COX17, ATP1A3, TPSAB1, CSPG4, MRC2, GMPPB, TKFC, CFD, ADK, GNG2, PTMA, DPM1, CORO1B, ANP32E, TSLIG3A, STMN1, CD44, SH2D3C, STAMBP, MYO3B, CDH5, FAM91A1, CRIP2, TAGLN, SYNE1, JMJD1C, SOWAHD, FBP1, NDRG1, HMGB1, SRGAP3, MAP4K4, FMO1, EPB41L2, GSTT2B, DUSP26, SPTAN1, SERPINA6, SH3BGRL3, NUP107, TP53I3, SEPTIN10, FBXW5, MYOF, DCPS, NIT1, VAT1, SLC25A10, PLIN3, PROCR, HMCN2, FAM120A, ACBD3, CDK5RAP3, AOC3, CPQ, GATB, LINGO4, AP1S2, OGA, AKR1A1, SPAG9, ZNF568, AKR1D1, ATP6V1C1, MPI, CBX1, AKAP12, FBN1, ALDH8A1, S100A10, SYNC, CTSG, ABCA8, MIF, F13A1, MGLL, IDI2, HSPBP1, TSTD1, CMA1, ADH6, PDGFRB, SH3BGRL, PSAP, FITM2, RTL8B, LRRC57, DCLK1, PDK4, PHOSPHO1, MFAP4, ITGAV, CLIC1, PICALM, HPRT1, CRIP1, AIP, DPYSL2, PYGL, RCBTB2, SELENBP1, ARPC5L, GSTT1, CSRP1, MARCKS, SLC25A5, ATP1B3, PRRC1, TBCA, MYL9, PPFIBP1, CHMP2A, CD9, YWHAQ, EXOC5, NMT1, CD93, ANXA1, OR1M1, TSNAX, LPP, PLCH1, OSGEPL1, NFIA, CIAO1, PLS3, LAMTOR5, CAPG, CLPX, SLC3A2, ANXA2, GNAI3, LAMTOR3, CHMP3, LASP1, PRKAR2B, GNAI2, SSBP2, ARSA, HPCAL1, WDR19, ABHD14B, CLTB, USP48, RAB11A, AASS, EHD2, RAB3D, TMSB4X, MACROH2A2, ABLIM3, PDS5B, VWA5A, UROD, GLIPR2, MYL6, CSRP3, TTN, RPS9, UBE2G1, SMPX, COL4A1, FNDC3A, ORC1, BPHL, MAN2C1, IST1, FABP4, GATM, SPTBN1, DPP4, ATP5MC1, GALT, ATP6V0D1, NECAB3, CUTA, RUVBL1, TRPT1, TMPO, HSPB2, ARPC5, TRAPPC4, HSPA6, JPT1, ANK2, AMDHD2, CAVIN1, TALDO1, GPNMB, NMT2, MATK, CCDC40, AHNAK, CALB1, ALDOB, CSTB, RAP1GDS1, CLIC4, CD34, ASB10, DDAH2, NBAS, LGALS3, DUSP28, H3-3A, CAPN2, CNRIP1, SF3B2, TXN, FMO4, UTRN, CNOT12, HMGB2, ACTB, COL1A1, SNRNP35, SUMO3, SNCG, PABPN1, TUBB6, EPB41L3, ATP6V1F, CAVIN3, S100A16, ADPRH, MCCC1, RAPH1
Column: ijmsv21p2040s2.xlsx-Supplementary_Table_6-Unnamed_1

Paper: PMC11373559
